Paper: PMC12271245
Source: Rummagene, which extracts columns of genes from supplementary tables. Genes are given as human symbols even where the study used another organism, and not in the table's order.

Column: 406_2024_Article_1918.nxml-Table_3-Classifier_Genes
Genes (7): GRIA1, GRIA4, STAT4, NCAM1, SLC6A1, GABRR1, GPR39

Column: 406_2024_Article_1918.nxml-Table_4-Classifier_Genes
Genes (12): STAT4, POMC, BDNF, HTR2A, GPR39, SLC6A1, GRIA1, SLC6A3, GRIK4, STAT1, NRG1, GRIK3

Column: 406_2024_Article_1918.nxml-Table_5-Classifier_Genes
Genes (7): GPR39, ADAM22, ABCB1, PRDM2, SLC6A1, GRID2, GRIA1

Column: 406_2024_Article_1918.nxml-Table_6-Classifier_Genes
Genes (8): NCAM1, ABCB1, NRG1, GRIA1, GPR39, SLC6A1, ADRA1D, ADAM22

Column: 406_2024_1918_MOESM1_ESM.docx-0-List_of_Genes_Part_I
Genes (44): CHMP2B, GABRR2, GRM1, GRIA1, GRID2, GRM4, GAD1, CYP2J2, ADAR, GABRA2, MTNR1A, GABRA1, CYP4B1, NOTCH4, APOB, CRHR2, NEU1, TNF, SLC4A3, GRIK2, CYP1B1, GABRA4, HTR1A, PRDM2, POMC, PGRMC2, SLC6A6, GRIK3, ADRA1B, LYPD1, GABRB1, MCHR2, HTR1B, GPR39, SLC6A3, GABRG2, GABRR1, CYP27A1, TBP, OPRD1, SLC6A1, STAT4, STAT1, DRD3

Column: 406_2024_1918_MOESM2_ESM.docx-0-List_of_Genes_Part_II
Genes (49): GABRB3, ABCB1, ADRA1A, SRP14, DBH, COMT, CYP2D6, GRIK4, CACNA1A, CYP1A2, ADAM22, CYP3A5, CYP2C19, MAOB, CYP2B6, SLC6A5, CYP2C18, NRG1, NCAM1, MTNR1B, HTR2A, SLC6A2, HTR3A, GRIA3, MAOA, CHRNA7, MCHR1, GABRA5, APOE, CRH, HTR3B, GRIN2B, TH, NF2, GRIA4, CYP1A1, LRRN3, CYP2C9, BDNF, ADRA1D, TPH1, CYP3A4, SLC6A4, DRD2, GRIK1, HTR2C, CYP3A7, NLRP7, AKAP13
